Paper: PMC10788331
Source: Rummagene, which extracts columns of genes from supplementary tables. Genes are given as human symbols even where the study used another organism, and not in the table's order.

Column: 41439_2023_261_MOESM1_ESM.xlsx-SupplTab1-Unnamed_1
Genes (149): NPC1, PAK1, FXN, GOSR2, TTPA, ALS2, SCO2, PANK2, NBEA, PLA2G6, SACS, TMEM151A, CLCN1, SETX, AUTS2, SCN2A, GRID2, ATP8A2, C9orf72, UBA5, CACNB4, WWOX, ATP7B, SGCE, ZEB2, COQ8A, MSL3, PRKCG, NOP56, POLR3A, ATXN3, TUBB4A, UBE3A, RNF216, CIZ1, CLN5, MR1, GCH1, CAMK4, SPAST, SCN8A, PDE10A, TH, DCAF17, STUB1, RHOBTB2, SLC20A2, WARS2, PNPLA6, ADCY5, VWA3B, ZMYND11, WFS1, CWF19L1, ZNF142, SIL1, VPS13D, NGLY1, THAP1, SYNE1, SYT14, ATG5, ACTB, WDR73, ATL1, GNAO1, ABHD12, LAMA1, UBR4, NR4A2, DNMT1, GRIN2A, FGF12, SHANK3, KCNA1, MED23, NKX2-1, TWNK, FITM2, MRE11, ATP1A3, ATN1, TOR1A, PRKRA, PMPCA, ACO2, ATCAY, TPP1, RUBCN, POLG, SLC25A46, PHYH, MECR, PNKP, ANO10, SPG11, FMR1, TAF1, SCP2, ANO3, TDP1, KCNJ10, CYP27A1, CLCN2, FGF14, PRRT2, CACNA1G, PPP2R5D, TECPR2, SLC2A1, MECP2, CASK, VLDLR, SLC6A1, SPR, NPTX1, ATP2B3, SAMD9L, TXN2, OPA1, SLC1A3, SNX14, SLC52A2, KMT2B, WDR45, FLVCR1, SLC6A3, GNAL, ABCB7, GRIN1, CTNNB1, APTX, SUOX, PTF1A, TSFM, MORC2, OPHN1, IFIH1, CACNA1A, SLC9A1, DDC, POLR3B, AFG3L2, SLC9A6, ATXN8, DHCR24, ATM, HECW2, CHD8
